Paper: PMC4429237
Gene lists read by software from the paper's tables and supplementary files (Rummagene). Names were converted to human gene symbols, whatever the organism studied; row order is not kept.

Column: datasheet_2.xlsx-Quantitation-Gene_names
Caption: Click here for additional data file
Genes (892): GDI2 PSG4 ACTR3 SDC1 CTSF PCSK9 CFH COL4A1 CHST14 ME1 IGFBP6 XYLT2 FUCA2 SERPINF1 CNGB3 PPP1R7 LGALS3BP COL18A1 HTRA1 ASL CCDC158 QPCT GASK1B TWSG1 LGALS3 IGF2R JUP YWHAZ POFUT1 DDAH2 SGCE CYCS GLRX3 PTPRG VAT1 VNN2 NT5DC1 UBA1 EMILIN1 SORT1 MGAT2 HSPG2 EZR DDX46 GNS PLA2G15 MMP2 CCN2 CKB HPRT1 COL5A1 PITPNA PPIA PDIA4 CLIC4 ANXA6 MAMDC2 TSPYL2 COL9A1 PXDN FLNB H4C1 EIF4G1 COL6A6 ENDOD1 RCN1 PSMB7 PRNP PTBP1 LGALS1 THBS3 FABP5 ADGRG6 THBS4 SH3BGRL3 DNPEP C8orf82 RBP4 COTL1 ANGPTL2 TFRC PAICS NIT2 AKR1D1 C1QTNF1 APOM ITIH5 APOD CAT TXNDC5 SDCBP SEC22B SMPDL3A LGMN PLOD1 TIMP4 TLN1 BGN LEPR CD248 ANGPT1 ECM1 MYLK SHROOM3 CHID1 GPC1 CNTN3 CAPN1 IGFBP2 FABP3 NPEPPS TPP1 FDPS PPA1 COL4A2 NFASC ATP6AP2 TBXT NUCB2 A2M ERP44 OTUB1 YWHAH MAPRE1 CAPN2 PEA15 HSP90B1 ESYT1 TXNRD1 AKR1B1 ANXA4 PSAP YWHAE VASN CTSD SERPINH1 LTA4H ARHGDIA SPTAN1 NID2 CPPED1 PICALM ISLR NECAP2 TSN CASP8 TXNDC17 AKR1A1 STOM JAG1 B4GALT1 ITGA5 GHR RACK1 LIPA CORO1C CTSZ IMPA1 FAM3C TNC NUTF2 NEU1 SPARCL1 COL6A1 ARCN1 IL7R VIM WDR1 UBE2K PTX3 PPIL3 YWHAG SMPD1 PRDX4 ERAP1 NEB ALAD ADH5 PDIA3 NRP2 IDH1 PARVA PSME2 ANG GOT2 LAMB1 ANGPTL4 SLC3A2 GPC4 CAPZA1 CCN1 ADAM9 SSC5D TNFRSF11B GDF15 COL8A1 SEMA3B FBLN5 TPT1 GLUD1 MMP1 ITM2B NUCLEOLIN CSF1 ARHGDIB SGSH LTF APOE FKBP10 GALNT7 SUMF1 PDCD1LG2 TDRD15 FSIP2 SERPING1 FUCA1 ERP29 HNRNPA2B1 PLS3 PAFAH1B1 MXRA8 TGFBR3 HSPA5 RGMB FKBP9 PCNA ITGBL1 SDC4 FHL1 PFN1 RCN2 ALDOA MATN3 ITIH4 FASN BORCS6 PDGFC DLD DDAH1 C3 P3H1 COPZ1 ADAM15 MTAP SOD3 MSTN CAPG PSMA7 AARS1 NQO1 CALR DCBLD2 CFD CD109 ARHGAP1 HPX MYDGF RPL10A PIGR FKBP3 CALU CCBE1 MANBA RGN PTN ACTN1 VNN1 EEF1G ETF1 PRCP GNPTG IL6 CRIM1 SRGN PAPPA ACTN4 DPP3 PPP2R1A THY1 CPA4 ARSA FBN2 ABI3BP CD9 GLB1 HSPA4 S100A2 TIMP2 SERPINI1 AGA COL15A1 PGM2 NRP1 AGRN QSOX2 RNPEP CHST7 PGK1 GALNS TRHDE FN1 WNT5A UGGT1 DNASE2 METRNL EIF5A KCTD12 ADAMTS8 GSR AP1M1 CHI3L1 PLXDC2 NAGA IL33R LASP1 ERAP2 S100A11 ITGB1 NUDT5 RTN4 DPP4 EIF4A1 CD81 OLA1 ATP6V1A SERPINE2 MAN1B1 BPNT2 ARPC2 CNN2 GBE1 CSTB COL6A3 DTD1 MAT2A BPIFA1 EFEMP2 SERPINA1 PSMB4 GOLM1 CTSL IDS FSCN1 COPS6 MAN1A1 COL1A2 CAND1 EEF2 HDHD2 DGKE ENO1 TCN2 ADPRS TXNL1 UTRN MYL6 VCL RDX MYH9 PDGFRA COL1A1 PSMA6 TXN CDH11 COL5A2 FSTL1 ABCA10 GAS6 SERPINC1 F10 GGCT PDLIM7 PSMA4 PROCR AK2 APEX1 COL12A1 QSOX1 ANXA5 PLEC ESD EIF4A2 ADAMTS1 HSP90AA1 CAPNS1 ARSB EIF6 HGF FST IL6ST PRDX1 LAMP2 B2M S100A8 BST1 ACTR2 TRIP10 FAT4 PLOD2 PLXNB2 MGAT5 ENPP2 RPL12 CPD CDH4 HEXA PGAM1 VCAM1 PPP5C ADSS2 LDHA DPP7 LAP3 LY96 PAPLN PTGR1 CLIC1 LUM UBE2L3 ASAH1 GALNT10 SRPX HSPA13 ROBO1 EFNA5 HSPD1 PITPNB GALNT6 PURA GSTO1 APP CNN3 GPX3 AHCY ATP13A1 PGLS FRAS1 SBDS GPNMB TGFBI HEXB ATRN CST3 PSMD7 VPS26A PSMB5 COL11A1 NPR3 OLFML3 CDH13 CDC37 SUMF2 FAHD1 CHST12 ADAMTS7 SERPINB1 PPIB ADAMTS2 CORIN CDH2 MSN CD44 SERPINB6 UGP2 LEP CEMIP TGFB1 S100A9 PSMA3 MLEC CFB CFL1 CD82 EDIL3 CTSB ABHD14B ELANE QPRT CAVIN1 EXT1 S100A6 DAG1 LRRC39 SCRN1 PAFAH1B2 C1QBP ULBP2 PCDH7 BCHE LOX TWF2 LMNA CLMP TP53I3 LAMP1 CDC42 EFNB1 KIAA0319L UROD PTK7 CD14 APEH RAB7A HLA-C GRN PLBD2 IDI1 MET PTPA PCDH18 CANT1 TKT PODN TSPAN4 PTGDS ACAT2 LAMA5 NPTX1 C7 SEC23A DDB1 PDIA6 MINPP1 FTH1 PLTP PGM1 MVP ALDOC YWHAQ COPG1 PSMB8 PRSS23 PSMB1 ACTG1 GSS ENO2 PDCD6IP PLIN3 FAP SERPINA5 FMOD HEBP1 FLNC CHST3 NAGLU AK1 TARS1 FTL CNPY2 RECK UCHL1 COMP MAN2A1 COL14A1 MFAP4 PRDX5 NAXE GSN TFPI PSMB6 MEGF8 MDH1 CCL2 SELENOP RARRES2 SPTBN1 ARPC1B CAP1 PRTN3 COL6A2 XYLT1 GPC6 TWF1 HP GYG1 FKBP1A ANXA1 TIPRL DSP GSTP1 GAA MAPK1 EFEMP1 TGFB2 CZIB GXYLT1 GANAB GLO1 IGFBP7 MAN2B1 PPT1 ANXA3 OMD PRDX2 CCDC80 SIL1 BLMH FLRT2 GALNT16 CTHRC1 PROS1 PDXK DPT WARS1 CRK CAB39 VCAN PRKACG TPM3 APLP2 TAGLN SPARC ACTB GBA1 UBE2N ATP6AP1 C1R GM2A EPHA4 HSPA8 GCNT1 BKGD PSMA5 HEBP2 PEPD FERMT2 CFI AP2A1 GALNT5 LHPP TAGLN2 ABRACL HACD3 FLNA NRCAM CTSA PKM MDK GGH OAF RAD51AP2 NEO1 PFN2 PRDX6 CUTA CTSK RIIAD1 TPI1 FBN1 SEMA7A CLU CTBS CLSTN1 LAMA2 GLOD4 NID1 C1S POFUT2 FBLN1 SPOCK1 PRKCSH AP2B1 PSMA2 ANPEP DKK3 SERPINE1 ALCAM TRIT1 CD59 RNASET2 GDI1 IFT25 LXN IQGAP1 PRDX3 MMP14 CRNN EXTL2 PYGL BMP1 DPYSL2 NRDC PARK7 CTSC SELENBP1 BAX KITLG NQO2 PAM PSG5 CMPK1 BLVRA TNFAIP6 HSP90AB1 LTBP2 SOD2 PYCARD CPE PSPH NIF3L1 MDH2 ISOC1 HMCN1 GLUL CLTC CHI3L2 POSTN PSMA1 TALDO1 PSMD6 HK1 ADAM17 FSTL3 LDHB MBTPS1 PTPRK PDGFRB DNAJC3 CORO1B JMJD8 COPB2 PSMB9 BTD OLFML2A CLEC11A LAMA4 INHBA GPI PSMD5 PCOLCE C1QTNF5 RNASE4 THBS2 CPQ P4HB PLOD3 LYZ ACLY YWHAB COPS3 G6PD SPON1 SVEP1 CAPZA2 ARPC1A TF FH MPO COPA CYRIB KPNB1 IPO5 ACTBL2 PKDCC ANTXR1 DCD HAPLN3 COL4A5 NUCB1 NAGK MEAK7 SERPINB9 PEBP1 RPN2 MIF SLC1A5 PGP RSU1 IGFBP5 SCPEP1 PCMT1 CD151 ENOPH1 PFAS WDR87 SEMA3C JAM3 LAMA1 NDST1 DCN CLEC3B PNP CFL2 LRP1 VCP GOT1 PSMB2 PGD GLA DNAAF5 CSRP1 RAN IGFBP3 B3GAT3 PCBP1 SERPINB8 SRPX2 COL3A1 SERPINA3 NME1 HARS1 ADAM10 DSTN TIMP1 PSME1 ARPC3 HEG1 MGAT1 LCN2 IGFBP4 MRC2 FBLN2 CAPZB LAMB2 HYOU1 MFGE8 CRTAP RNH1 PVR HSPB1 LTBP1 MAT2B CA12 SEMA5A CNDP2 MAP1B PSMB3 CACYBP LMAN1 SOD1 COPE PSAT1 STC2 AGT LAMC1 SIAE NPC2 MAN2B2 B3GNT9 GALNT2 IAH1 REXO2 RO60 CLN5 PAMR1 FAT1 SFRP1 PPIC ZG16B SDF4 GREM1 UCHL3 NT5E CSPG4 LACTB2 COL16A1 AXL AHSA1 SH3BGRL LMAN2 NBEA MASP1 GNPDA1 SERPINB7 COL7A1 CREG1 ARPC5 MMP3 BPNT1 CMBL PLSCR3 VEGFC NNMT AEBP1 CRYZ TOR1B PDGFD LOXL2 AP1B1 SPON2 CBR1 GAPDH LOXL1 NIBAN2 THBS1 PRKAR1A LDLR C1RL FAM20C B4GALT5 EXT2 NECTIN2
